Paper: PMC8910180
Gene lists read by software from the paper's tables and supplementary files (Rummagene). Names were converted to human gene symbols, whatever the organism studied; row order is not kept.

Column: ijms-23-02518.nxml--Gene_Name
Caption: genes were involved in the validation procedure: CRYM and POMC. The primers listed in **Table 5**  Primers used for PCR validation. The three housekeeping genes are highlightedACTBCRYMGAPDHHPRT1POMC
Genes (30): VIM, SOCS3, PMP2, CILP, CLDN1, SEMA3B, SLC5A7, SLC10A4, HDC, POMC, ZIC3, TPH2, SLC6A2, CHAT, MSX1, CRYM, SLCO1C1, ANLN, ALDH1A3, TG, ADGRD2, ABCA10, JAK3, RBPMS2, LOXL2, TH, OLFML1, VILL, C1S, TMEM255B
